Paper: PMC4595012
Gene lists read by software from the paper's tables and supplementary files (Rummagene). Names were converted to human gene symbols, whatever the organism studied; row order is not kept.

Column: pone.0139781.s002.docx-0-GENE
Caption: on evidence of biological effect and secondly based on documented association with autoimmune disease (**S1 Table**)  Chosen polymorphisms and corresponding gene.Associated effect of polymorphism.(DOCX)  Click here for additional data file
Genes (15): CARD8 IFNGR1 IFNGR2 IL12B IL12RB1 IL12RB2 IL17A IL18 JAK2 NLRP1 NLRP3 TBX21 TIRAP TLR1 TLR5
